Paper: PMC5698792
Source: Rummagene, which extracts columns of genes from supplementary tables. Genes are given as human symbols even where the study used another organism, and not in the table's order.

Column: 9371964.f1.xlsx-SI_Table3-Unnamed_1
Caption: Supplemental Table 1: Genetic characterization for de novo Deletion Group (DEL).Supplemental Table 2: Genetic characterization for de novo Duplication Group (DUP).Supplemental Table 3: Genetic characterization for de novo Likely-Gene Disrupting Mutations (LGDM)
Genes (240): MDN1 P2RX5 BNIP1 UPF3B MOV10 CSTF2T NCKAP1 KMT5B SPDYC STAM KLHDC10 ANK2 RAI1 GPRIN1 MED13 SIK3 OR52M1 LRRFIP1 CPD ENTR1 MEMO1 NRXN1 PCSK2 SORBS1 DIP2A ILF2 BTBD9 TM4SF19 AHDC1 OSBPL8 NXPE4 NUDT17 ECM2 ACACB PHF3 TRPM3 PLCD4 ANO9 LIG3 OLFM3 SCN2A SLC6A8 ZNF598 PSD3 NAXD L1CAM DST ADAMTS9 ZNF614 MYH10 RUNDC3B ZFYVE26 KLB GALNT18 NIN KDM5B TLK2 FOXP1 SCUBE2 MORC3 TBC1D23 B4GALNT1 NR3C2 CASP8AP2 ELAVL2 TCF7L2 JAKMIP1 CC2D1A DSCAML1 GRAMD2A SMAP2 RIPPLY1 IFI44L RUNDC1 SCAMP2 CAPN8 ZNF490 CSDE1 SLC38A3 S100G ANO5 COL5A3 IFNA10 SETD2 CMPK2 FLG PLEKHO1 MEGF6 PDCD1 FAM8A1 NF1 TRIP12 DOT1L SPAG9 FER1L5 RNF38 EFCAB5 VAV3 TECTA BTN1A1 POLRMT SPINK5 PHF2 MAP3K14 STARD9 CCPG1 TRIM17 SLC25A39 FAM168B DYRK1A ARID1B SLC33A2 DHX29 URB1 ZFP2 OR4C11 HIVEP3 TNRC6B SUFU IRF2BPL TOR1AIP2 CDAN1 NFKBIL1 PNPLA7 USP45 UGT1A5 BST2 YTHDC1 CDC42BPB GIMAP8 BRCA1 DSCAM CTCF IFI30 GIGYF2 NOP53 WDFY3 WDR33 REXO1 LRP2 SYNGAP1 CTNNB1 KAT6A CHD8 FAM91A1 CHD1 ADGRB1 TYW5 SRCAP KMT2E RNF146 THSD7A CCDC171 NEDD9 ACOX2 MBD5 UNC79 KMT2A CTTNBP2 MFRP RPS6KA3 UBAP2L EPHB2 FBXW11 USP29 GOLGA5 TERF2 ARHGAP5 PPM1D MED13L RO60 CYP27C1 GRIN2B TBR1 HOXD1 MLANA DNMT3A DSG3 MUC21 CCDC87 NUAK1 TBL1XR1 ATP10D DLL1 ZFHX3 ZMYND11 SUCLG2 KIF21A HECTD1 CBX4 RAD21L1 RPAP1 ASH1L UNC80 SLC7A7 TANC2 PCDHA13 ANKRD11 SPATA13 PAX5 ETFB IL17RA MYH2 COL6A6 ZC3H4 POGZ C10orf90 WAC ZNF853 NFIA OR2T10 SKIDA1 KATNAL2 SPAST CEP295 CHD2 PFKL UBN2 LMTK3 AKAP9 CIC CDC23 ADNP CTNNA3 PARD3B NACC1 DIP2C LRFN2 ZWILCH CNOT3 AFM ASAH2 NOTCH1 NUDT4 CACNA2D3 RIMS1 ECE1 ARVCF MSL2 STARD10
